Paper: PMC11495534
Source: Rummagene, which extracts columns of genes from supplementary tables. Genes are given as human symbols even where the study used another organism, and not in the table's order.

Column: tpa-108-e357.nxml-TABLE_1-Antibody_name
Genes (7): ACSL4, AKT1, AXL, FTH1, GPX4, SLC7A11, TFRC
